Gene lists read by software from the paper's tables and supplementary files (Rummagene). Names were converted to human gene symbols, whatever the organism studied; row order is not kept.

Genes (177): ABCB11 ABRAXAS1 ALKBH1 ALKBH2 ALKBH3 ANKRD44 APC APEX1 APLF APTX ATM AXIN2 BAP1 BARD1 BLM BRCA1 BRCA2 BRIP1 BUB1B CDC73 CDKN1B CDKN2A CHEK2 COL7A1 CUL3 DCLRE1C DDB2 DIS3L2 DNA2 DNTT DOCK8 EID3 ELANE ELOB EME2 ERCC1 ERCC2 ERCC3 ERCC4 ERCC5 ERCC6 EXO1 EXT2 EYA3 FAH FAN1 FANCA FANCC FANCD2 FANCE FANCF FANCG FANCI FANCL FANCM FLCN GBA1 GEN1 GTF2H2 GTF2H3 GTF2H4 GTF2H5 HELQ HFM1 HLTF HMGB2 LIG1 LIG3 LIG4 MBD4 MDC1 MEN1 MGMT MLH3 MPG MRE11 MSH2 MSH3 MSH4 MSH5 MSH6 MTAP MUS81 MUTYH NBN NEIL1 NEIL2 NEIL3 NF1 NFATC2IP NHP2 NPM1 NSMCE2 NTHL1 OGG1 PALB2 PARG PARP1 PARP2 PARP3 PARP4 PIF1 PMS1 PMS2 PNKP POLB POLD2 POLD3 POLD4 POLE POLE2 POLE3 POLE4 POLH POLK POLL POLM POLN POLQ POLR2B POLR2C POLR2E POLR2F PPP4R1 PPP4R2 PPP4R4 PPP6C PRSS1 PTCH1 RAD18 RAD51B RAD51C RAD51D RAD52 RAD54B RAD54L RDM1 RECQL RECQL5 REV1 RFC1 RFC3 RFC4 RNF168 RPA1 RPA3 SBDS SDHA SDHC SERPINA1 SHPRH SLC25A13 SLX4 SMARCB1 SMARCE1 SMC5 SMC6 SMUG1 SPO11 TDG TDP1 TELO2 TOP3A TP53 TRIM37 UNG UROD USP1 VHL WRN XAB2 XPA XPC XRCC1 XRCC2 XRCC3 XRCC4
Column: 41375_2020_1052_MOESM2_ESM.xlsx-Table_S2-Unnamed_1
Caption: few alterations besides deletions at the IG loci, suggestive of clonal IG rearrangement (Table **S1**)  Si Tables

Genes (13): ARHGEF40 CHD8 ENGASE GAL3ST4 KCNAB2 LAMTOR4 MFNG NR2F2 PCDH15 PILRB SNED1 SRR TCF4
Column: 41375_2020_1052_MOESM2_ESM.xlsx-Table_S3-Unnamed_7
Caption: few alterations besides deletions at the IG loci, suggestive of clonal IG rearrangement (Table **S1**)  Si Tables

Genes (166): ACTL6A ACTR3B ADAM28 ADAM33 ADGRG6 AFG2B AGAP3 AGFG2 ANKRD36 ANKRD46 ARHGAP17 ARHGEF40 ARID4B ATP2B2 AZGP1 BEGAIN BMP1 CAMKK2 CATSPERE CBFA2T2 CCDC178 CDH16 CDIP1 CDK17 CENATAC CENPM CHD8 CNKSR2 COG6 COMMD1 COPS6 COX18 CR1L CXorf65 CYBB DCDC1 DDX31 DENND1C DNAH10 DNAI2 DUOX1 DYNC1LI1 EDN1 EGFL6 ENGASE ERC1 ERI1 EXOC6B F5 FAM161A GAL3ST4 GAP43 GCN1 GLT1D1 GLT8D1 HADHB HAGH HECTD4 HERC6 HTATIP2 IPO5 ITGA8 KBTBD4 KCNAB2 KCNQ2 KDM5B LAMP1 LAMTOR4 LGALS9C LRBA LRRC14 MALT1 MAP3K5 MFNG MKNK2 MRPS33 MTMR12 MUC20 MZT2A NDE1 NKIRAS1 NPL NR2F2 NSMCE4A NUCB2 NUTF2 OAF OTOGL PABIR3 PALB2 PALS1 PARD6B PCDH15 PCSK5 PILRB PKD2 PKN2 PLOD1 PNPT1 POLDIP3 POTEJ POU6F2 PRDM2 PRORP PRPF3 PRR21 PSMA1 PTK6 PTPRS PUS10 RAB40B RAD17 RALB RANBP10 RANBP2 RCAN2 REEP5 RHOT1 RIC1 RMP64 RO60 ROBO1 RPL26L1 RPP21 RPRD1A RSPH10B RTTN SCN1A SDCCAG8 SERPINB10 SLC16A10 SLC16A6 SLC25A13 SLC25A36 SLC2A2 SLC4A8 SNED1 SORCS2 SORT1 SPG21 SRR SWI5 TBC1D17 TBC1D31 TBC1D8B TCF25 TCF3 TCF4 TMEM164 TMEM169 TMEM43 TNNT1 TRIM4 TRIT1 TSPAN2 TTC3 TTLL5 UFM1 UNC45A WDR19 WDR59 ZAN ZKSCAN1 ZNF195 ZNF3 ZNF765
Column: 41375_2020_1052_MOESM2_ESM.xlsx-Table_S4-Unnamed_5
Caption: few alterations besides deletions at the IG loci, suggestive of clonal IG rearrangement (Table **S1**)  Si Tables

Genes (523): ABCE1 ACAP3 ACE2 ACSM5 ACTL6A ACTR3B ACVR2B ADAM28 ADAM33 ADAMTS13 ADAMTSL2 ADAMTSL4 ADAP2 ADGRG6 AEBP2 AFG2B AGAP3 AGAP5 AGER AGFG2 AHR AHSA1 AKNA AKR1C8 ANAPC1 ANKLE2 ANKRD11 ANKRD27 ANKRD30B ANKRD36 ANKRD46 ANXA11 APP ARHGAP17 ARHGEF40 ARID1B ARID3A ARID4B ARID5B ARL6IP5 ARMC8 ART3 ASAH2 ATM ATP2B2 ATP5MGL ATP8B3 AZGP1 BCAT1 BDP1 BEGAIN BICRAL BMP1 BRD8 BSPH1 BTN3A1 C11orf65 C1QTNF6 CACNA1E CAMKK2 CANX CAPN13 CASZ1 CATSPERE CBFA2T2 CBLN1 CBX4 CCDC178 CCDC60 CCDC88A CCNY CDH16 CDIP1 CDK17 CDK5RAP1 CDK5RAP2 CDKL5 CENATAC CENPI CENPM CENPO CEP70 CFAP74 CHD8 CLASP1 CLEC16A CNKSR2 CNN3 CNTN3 COG6 COL12A1 COMMD1 COMMD10 COPS2 COPS6 COX16 COX18 CPSF3 CR1L CSMD1 CTSK CUZD1 CXorf65 CYBB CYGB CYP3A43 CYTIP DCAF1 DCDC1 DCX DDX1 DDX11 DDX31 DDX60L DEAF1 DENND1A DENND1C DICER1 DLAT DNAH10 DNAH9 DNAI2 DNAJB14 DNAJC13 DNM1L DNM3 DPYSL2 DRC9 DTNBP1 DUOX1 DUOXA2 DUSP11 DUSP22 DYNC1I1 DYNC1LI1 E2F8 EDN1 EGFL6 EIF4ENIF1 ELL2 ELOF1 EML2 EML5 ENGASE ENOPH1 EOGT EPRS1 EPYC ERC1 ERCC2 ERI1 EXOC6 EXOC6B F5 FAHD2A FAIM FAM131C FAM161A FAM50A FAM8A1 FBXO38 FCGBP FGF12 FIP1L1 FKRP FNDC3A FRMD4B FSIP2 FYTTD1 G3BP1 GABBR1 GAL3ST4 GALK2 GAP43 GARRE1 GCN1 GIGYF2 GLT1D1 GLT8D1 GOLGA6A GOLGA8N GPR180 GRIK1 GTF3C3 HADHB HAGH HECTD4 HERC6 HGSNAT HMGA2 HMGN3 HNF1B HNRNPU HTATIP2 HTT ICA1L IFT38 IGF2BP2 IGFLR1 INO80 INSL6 IPO5 IQSEC1 IRAG1 IRF9 ITCH ITGA8 JPH1 JRKL KBTBD4 KBTBD8 KCNAB2 KCNQ2 KCNT1 KDM5B KIF16B KIF5B KIR3DL1 KPNA2 KRR1 LAMC1 LAMP1 LAMTOR4 LCE6A LETM1 LGALS3 LGALS8 LGALS9C LIN7A LIPJ LMNB1 LRBA LRRC14 LRRC56 LUZP2 MALRD1 MALT1 MAOA MAP1LC3B2 MAP3K19 MAP3K5 MAP4K5 MARCKS MARCO MBD5 MEIS2 MEIS3 MFNG MGA MIPEP MKNK1 MKNK2 MLC1 MORC4 MROH2B MRPS33 MTMR12 MTR MUC20 MYH10 MYLK MYO18B MZT2A NAAA NALCN NAMPT NCOR1 NCS1 NDE1 NDFIP1 NECTIN3 NENF NETO1 NF1 NKAIN2 NKIRAS1 NKX2-1 NMD3 NPIPA1 NPL NR2F2 NR4A1 NSMCE4A NUCB2 NUCLEOLIN NUDT5 NUP214 NUTF2 OAF OFD1 OR2A14 OR2T33 OR2T8 OR4A16 ORC3 OTOGL OTUD4 P2RX7 P3H2 PABIR3 PALB2 PALS1 PARD6B PARL PATE1 PCDH15 PCGF3 PCMT1 PCSK5 PDE4DIP PDE5A PDXDC1 PFN2 PHC3 PHF11 PHF8 PHLDB1 PIAS3 PIEZO2 PIGG PIK3R1 PIK3R6 PILRB PIP4K2C PIWIL3 PKD2 PKN2 PLD5 PLEKHA3 PLGLB2 PLOD1 PNPT1 POLDIP3 POLR1B POLR2J2 POLR2J3 POTEJ POU6F2 PPEF1 PRAMEF1 PRDM2 PRIM2 PRORP PRPF3 PRPF4 PRR21 PRR5L PRSS1 PRSS37 PSMA1 PSMA4 PSTPIP2 PTGIS PTK6 PTP4A2 PTPRS PUS10 PXK RAB3GAP1 RAB40B RAB40C RAD17 RALB RANBP10 RANBP2 RANBP3L RAP1GAP RASA1 RBM26 RBM27 RBM34 RCAN2 REEP5 RGPD4 RHOT1 RIC1 RIF1 RMP64 RNF17 RO60 ROBO1 ROS1 RPL26L1 RPP21 RPRD1A RSBN1 RSPH10B RTKN2 RTTN SAFB2 SCGN SCN1A SDCCAG8 SEC14L1 SECTM1 SEMA6A SERPINB10 SF3B1 SFR1 SGK3 SH3BP1 SHPRH SHQ1 SIDT1 SLAIN2 SLC16A10 SLC16A6 SLC19A1 SLC25A13 SLC25A36 SLC2A2 SLC36A2 SLC4A8 SLC6A9 SLF2 SMG6 SMPD3 SNX29 SORCS2 SORT1 SOX6 SPAG6 SPEM2 SPG21 SPN SRR SSR1 ST3GAL6 STAT4 STOML1 STRAP STXBP2 SUGP1 SUMO4 SUZ12 SWI5 TAF4 TBC1D1 TBC1D17 TBC1D31 TBC1D8B TBX20 TCF25 TCF3 TCF4 TCL1B TCTN2 TEP1 TET2 THSD7B TIMM13 TLE2 TLR2 TMEM135 TMEM164 TMEM169 TMEM255B TMEM43 TMEM67 TMEM9B TNFRSF11A TNKS2 TNNT1 TNPO2 TNRC6B TNS1 TPP1 TRIM13 TRIM25 TRIM4 TRIT1 TRPC5 TRRAP TSPAN2 TTC3 TTLL2 TTLL4 TTLL5 TTN TUBGCP5 UBE2F UBE2V1 UFM1 UGT1A8 UHMK1 UNC45A USH1C VCX3A VDAC3 VEZT VIL1 VPS39 VWA8 WDR19 WDR4 WDR48 WDR59 WIPI2 WSB1 YKT6 YWHAE ZAN ZC3H12B ZDHHC11B ZFC3H1 ZFHX3 ZFP64 ZKSCAN1 ZNF148 ZNF195 ZNF266 ZNF292 ZNF3 ZNF385D ZNF430 ZNF546 ZNF717 ZNF765 ZNF846 ZNF850 ZNG1A ZNG1B ZNHIT6
Column: 41375_2020_1052_MOESM2_ESM.xlsx-Table_S5-Unnamed_5
Caption: few alterations besides deletions at the IG loci, suggestive of clonal IG rearrangement (Table **S1**)  Si Tables

Genes (14): ARHGEF40 ARID4B CHD8 ENGASE GAL3ST4 KCNAB2 LAMTOR4 MFNG NR2F2 PCDH15 PILRB SNED1 SRR TCF4
Column: 41375_2020_1052_MOESM2_ESM.xlsx-Table_S6-Unnamed_6
Caption: few alterations besides deletions at the IG loci, suggestive of clonal IG rearrangement (Table **S1**)  Si Tables

Genes (17): ACTB BAX BCL7A BMP7 CCND3 CSMD1 DDX3X DNAH10 KIR2DL3 KMT2D LAIR1 MYC NRXN3 SLC16A14 TRAPPC10 UNC93A USP7
Column: 41375_2020_1052_MOESM2_ESM.xlsx-Table_S7-Unnamed_8
Caption: few alterations besides deletions at the IG loci, suggestive of clonal IG rearrangement (Table **S1**)  Si Tables

Genes (208): AAK1 ABCB4 ABHD12B ACOX1 ACTR5 ACVR2B ANGPT1 ANK3 ANKRD11 ANKRD36B ANKS1B ANO10 AP1G2 AP3B2 ARAP2 ARHGAP1 ARHGAP10 ASAP1 ASPHD2 BIRC6 BSCL2 BTG2 BUD13 CACNA1D CAMK1G CCDC141 CDC27 CDH10 CDH23 CEP350 CFAP263 CFAP47 CHD6 CLNK COL15A1 COL1A2 COL4A5 COLGALT2 CRY1 CTSO CYP24A1 CYP39A1 DAPK1 DCAF11 DCLRE1C DPPA4 DSEL DTX1 EDA EIPR1 ELAPOR2 ELOA2 ELSPBP1 EML2 EPB41L3 EPHA5 EWSR1 EYA1 FAM114A2 FANCD2 FBLN2 FBXL13 FBXO38 FGGY FIP1L1 FLNA FMN2 FNBP1L FOXO3 GLS GNAZ GPR173 GRIK2 H1-2 H2AC11 H2BC17 H2BC3 H2BC5 HAL HAS1 HAS3 HEATR1 HSD3B2 IGLL1 IGSF21 IL7R IMMT INSRR IRGQ ITLN1 KIF5A KIF9 KLHDC8B LCOR LRFN5 LRRC56 LST1 MAP4K3 MAP7 MAPK8IP1 MBTD1 MEIS2 MFAP3L MGA MLXIP MMP11 MOV10L1 MPV17L MRPL58 MRPS11 MTOR MUC19 MUC4 MYL6 MYO3A MYO7A NALF1 NCAM2 NELFB NOM1 NUDT11 OR10A5 OR11H12 OSBPL10 PADI6 PCDHA11 PCDHA7 PER3 PEX13 PLCD1 PLXNB2 PMS1 POU3F1 PPM1D PPP1R13B PTGER3 PTX4 PXK RAD21L1 RALGPS1 RAPGEF5 RDH8 RGL1 RHOT2 RNF213 RNF39 RNPEPL1 RPAP3 RPL4 RPP25 RSPO3 SCARF2 SCN9A SFI1 SIDT2 SLC15A1 SLC26A3 SLC35E1 SLC45A2 SLC4A7 SLC4A8 SLK SLX4IP SMIM11 SNTG1 SOX6 SPANXN1 SPEG SPMIP4 SRFBP1 STAP2 STIP1 TAFA1 TANC1 TARDBP TLE6 TMC1 TMEM184A TMEM87B TNFRSF10A TRIM49C TRIM51 TRMT9B TTC16 TTC21B TXNDC5 UGT2B28 ULK4 USH2A USP51 VAT1L WDR13 WEE1 WNK1 WSCD2 YEATS2 ZBED2 ZC3HC1 ZMAT2 ZNF273 ZNF335 ZNF423 ZNF45 ZNF491 ZNF540 ZNF804A ZNF90 ZSCAN10
Column: 41375_2020_1052_MOESM2_ESM.xlsx-Table_S8-Unnamed_8
Caption: few alterations besides deletions at the IG loci, suggestive of clonal IG rearrangement (Table **S1**)  Si Tables

Paper: PMC8024190
